Source: Rummagene, which extracts columns of genes from supplementary tables. Genes are given as human symbols even where the study used another organism, and not in the table's order.

Genes (10): SIRT5, PARP1, CD38, PARP2, SIRT3, SIRT1, SIRT2, SIRT4, SIRT7, SIRT6
Column: v1.xml-TABLE_1-Enzyme

Paper: PMC4487780
